Paper: PMC7467082
Source: Rummagene, which extracts columns of genes from supplementary tables. Genes are given as human symbols even where the study used another organism, and not in the table's order.

Column: v1.xml-TABLE_3-Unnamed_1
Genes (10): C10orf143, OGDHL, CACNB2, PRTFDC1, DIP2C, ADAMTS14, PPP1R3C, DOCK1, ZNF365, MALRD1

Column: v1.xml-TABLE_4-Unnamed_1
Genes (13): MCM10, RNLS, PRKG1, ADARB2, BTRC, HHEX, C10orf90, PAX2, CTNNA3, PCDH15, ANKRD26, KCNMA1, LYZL1
